Source: Rummagene, which extracts columns of genes from supplementary tables. Genes are given as human symbols even where the study used another organism, and not in the table's order.

Genes (10): PSPH, SLC2A1, MTHFD1L, MTHFD2, SHMT2, SHMT1, PSAT1, DHFR, TYMS, TXNIP
Column: mmc2.docx-0-Gene

Paper: PMC10980945
